Paper: PMC4806650
Gene lists read by software from the paper's tables and supplementary files (Rummagene). Names were converted to human gene symbols, whatever the organism studied; row order is not kept.

Column: v1.xml-Table_1-Gene
Genes (22): ACAN ARNT2 CCDC8 CDKN1C CYP24A1 FEZF1 IGSF1 MCM4 MKRN3 NIN NNT PGM1 PNPLA6 PRPS1 SLC26A4 SLC35C1 STAG3 STUB1 SYCE1 TRMT10A TXNRD2 ZFPM2
